Paper: PMC9645766
Source: Rummagene, which extracts columns of genes from supplementary tables. Genes are given as human symbols even where the study used another organism, and not in the table's order.

Column: 41467_2022_34068_MOESM7_ESM.xlsx-Sheet1-Protein_symbols_used
Caption: class III compared to CNS inflammatory controls (Supplementary Fig. 3, rose plots, Supplementary Fig. **4**)  Supplementary Data 4
Genes (26): CD200R1, SIGLEC1, CTSC, EZR, TNFRSF12A, CCL23, TNFRSF9, HAGH, IL6, CD274, NTRK2, ROBO2, TNFSF11, CNTN5, HGF, KYNU, GZMA, VEGFA, CCL25, CLEC10A, MSR1, CXCL9, TNFRSF11B, S100A12, CD8A, CD300LF

Column: 41467_2022_34068_MOESM7_ESM.xlsx-Sheet1-Approved_protein_symbol
Caption: class III compared to CNS inflammatory controls (Supplementary Fig. 3, rose plots, Supplementary Fig. **4**)  Supplementary Data 4
Genes (33): KYNU, CD200R1, MSR1, TNFRSF9, CCL23, IL2RB, TNFSF11, BMP4, CLEC10A, CCL25, VEGFA, EIF4EBP1, S100A12, CCL8, GFRA3, CD8A, TNFRSF11B, TNFRSF12A, IL6, GZMA, CXCL8, CTSC, CD274, NTRK2, HAGH, CNTN5, HGF, CXCL9, ROBO2, SIGLEC1, MSTN, CD300LF, EZR

Column: 41467_2022_34068_MOESM16_ESM.xlsx-Figure_S1b-Unnamed_6; 41467_2022_34068_MOESM16_ESM.xlsx-Figure_S1b-Unnamed_38
Genes (11): RPS17, RPS28, RPS29, RPS13, FAU, RPS26, RPS25, RPS27, RPS15, HTR1E, RPS16

Column: 41467_2022_34068_MOESM16_ESM.xlsx-Figure_S3_and_S4-molecule; 41467_2022_34068_MOESM6_ESM.xlsx-CSF_plasma_ratios-molecule
Caption: only intrathecally synthesized protein in class III compared to CNS inflammatory controls (Supplementary Fig. **3**)  Supplementary Data 3
Genes (150): TNFSF10, NRP2, VWC2, TNR, PLXNB3, TUBGCP5, CCL3, DNER, IL7, CCL13, DDR1, CD244, CCL28, PDGFRA, IL2, TSLP, CXCL10, CCL23, CCL20, PLXNB1, MSR1, SCARA5, TNFRSF12A, FLRT2, LIFR, IL20RA, MAPT, CD200, TGFA, PVR, ROBO2, LIF, IL6, CD5, IL13, EFNA4, MMP10, CD8A, RGMA, SMOC2, ASAH2, GZMA, CADM3, IL12B, CX3CL1, FRZB, MATN3, CD6, SLAMF1, EDA2R, CTSS, CXCL1, CLEC10A, NTF3, MDGA1, IL5, NCAN, CXCL11, SIGLEC1, CXCL8, SCARB2, UNC5C, CDCP1, NMNAT1, TNFRSF9, SULT1A1, NRTN, TNFRSF11B, CSF2RA, CDH6, NGF, DRAXIN, NBL1, CSF1, FGF19, KYNU, CCL4, PRTG, CRTAM, IL4, IL17C, LAYN, CPM, EZR, CD274, AXIN1, CST5, CPA2, CD300LF, CD40, CDH3, CD200R1, CCL25, SMPD1, CTSC, TNFSF14, JAM2, CCL2, CNTN5, WFIKKN1, GDNF, ARTN, CCL19, CXCL9, ADA, TNFSF12, NAAA, LAIR2, LXN, CXCL6, BCAN, STAMBP, CD300C, IFNG, TNF, CCL7, TNFRSF21, CCL11, TNFSF11, CLEC1B, CXCL5, KITLG, OSM, RSPO1, S100A12, LTA, IL10, RGMB, IL10RA, CCL8, SPOCK1, IL33, HAGH, IL18, NTRK2, IL17A, SCARF2, ACVRL1, SIRT2, EPHB6, TMPRSS5, IL2RB, MANF, GFRA3, LAT, CD38, IL10RB, NTRK3, VEGFA, HGF
